Source: Rummagene, which extracts columns of genes from supplementary tables. Genes are given as human symbols even where the study used another organism, and not in the table's order.

Genes (11): KISS1R, HILPDA, DPYSL4, ZNF395, IL6, CLEC3B, ASNS, NIBAN1, PSAT1, INHBE, TLR4
Column: 1471-2164-10-356.nxml--Gene_Symbol
Caption: The mRNA levelsofST3GAL5, NEU3, TLR4, IL-**6**  Primers used for qRT-PCRST3GAL5NEU3IL-6TLR4GAPDH

Genes (5): IL6, TLR4, ST3GAL5, GAPDH, NEU3
Column: 1471-2164-10-356.nxml--Gene
Caption: The mRNA levelsofST3GAL5, NEU3, TLR4, IL-**6**  Primers used for qRT-PCRST3GAL5NEU3IL-6TLR4GAPDH

Paper: PMC2907690
